Paper: PMC5836303
Source: Rummagene, which extracts columns of genes from supplementary tables. Genes are given as human symbols even where the study used another organism, and not in the table's order.

Column: CMMM2018-8950794.nxml--Gene
Caption: **Table 5**  Gene annotations selected by D-SCFMRBL1MAPK9PIK3CACDH1MYCSOS2CDKN1ATOP2ARELSHHCHEK2ROS1
Genes (12): PIK3CA ROS1 CDKN1A RBL1 SOS2 CDH1 MYC MAPK9 SHH REL TOP2A CHEK2
